Paper: PMC9579284
Gene lists read by software from the paper's tables and supplementary files (Rummagene). Names were converted to human gene symbols, whatever the organism studied; row order is not kept.

Column: DataSheet1.XLSX-Supplementary_Table_S5-Unnamed_1
Caption: Click here for additional data file
Genes (30): ACTL8 ADAM12 AKTIP CCNH CSDE1 CYSTM1 DLX6 DTNA DUSP15 EPHB1 ESYT2 FZD5 GRIA4 H2AZ2 HLF KTN1 PCOLCE2 PTPMT1 PXMP4 RUSF1 SCRT2 SFXN2 SGCE SMYD1 SPEF1 TAFA2 TOR1AIP1 TPM3 ZNF395 ZNF845

Column: DataSheet1.XLSX-Supplementary_Table_S6-Unnamed_1
Caption: Click here for additional data file
Genes (12): ACTL8 CCNH CYSTM1 EPHB1 FZD5 H2AZ2 KTN1 PCOLCE2 SCRT2 SGCE TOR1AIP1 ZNF845

Column: DataSheet1.XLSX-Supplementary_Table_S8-Unnamed_4
Caption: Click here for additional data file
Genes (8): CYSTM1 EPHB1 FZD5 H2AZ2 PCOLCE2 SCRT2 TOR1AIP1 ZNF845

Column: DataSheet1.XLSX-Supplementary_Table_S12-Unnamed_1
Caption: Click here for additional data file
Genes (27): ACTL8 ADAM12 ADISSP CARD18 CCM2 CIMIP7 CSTPP1 DLGAP1 DTNA DUSP15 EPHB1 ESYT2 GNGT1 HLF KLHDC8B NGF NRG2 PLEKHM3 PTK2B RBL2 RBM4B SEPTIN1 TFPI2 WIPI1 XKR6 ZNF197 ZNF48

Column: DataSheet1.XLSX-Supplementary_Table_S12-Unnamed_2
Caption: Click here for additional data file
Genes (13): AHSP CCDC71 DEFB125 FHL2 KCNN3 KLHDC8B KTN1 MAPK3 NECAP2 PXMP4 RALGPS2 THNSL2 ZNF331

Column: DataSheet1.XLSX-Supplementary_Table_S12-Unnamed_3
Caption: Click here for additional data file
Genes (12): CIMIP7 CORO1A DEFB126 DNAH14 ESYT2 FAM20B KLHDC8B NCK2 PMVK RBL2 SLC9A9 TMEM161B

Column: DataSheet1.XLSX-Supplementary_Table_S12-Unnamed_5
Caption: Click here for additional data file
Genes (31): ACTL8 ADAM12 AKTIP CCNH CSDE1 CYSTM1 DTNA DUSP15 EPHB1 ESYT2 FZD5 GMPPB GRIA4 H2AZ2 HLF KTN1 PCOLCE2 PELI3 PTPMT1 PXMP4 RUSF1 SCRT2 SFXN2 SGCE SMYD1 SPEF1 TOR1AIP1 TPM3 ZNF395 ZNF502 ZNF845
